Paper: PMC3772491
Source: Rummagene, which extracts columns of genes from supplementary tables. Genes are given as human symbols even where the study used another organism, and not in the table's order.

Column: e-69-o1062.pdf-0-Unnamed_0
Genes (13): C12orf57, C2, C3, C4A, C5, C6, C7, C9, HM13, HMX1, PLAC8, RLN2, SUPT20H
